Paper: PMC6084853
Gene lists read by software from the paper's tables and supplementary files (Rummagene). Names were converted to human gene symbols, whatever the organism studied; row order is not kept.

Column: pone.0200923.s002.xlsx-Feuil1-Gene_symbol_RefSeq_database
Caption: AHR-high and CML AHR-low allowed to identify a predictive expression profile of 352 genes (**S1 Table**)  Predictive gene expression profile between two subclasses of CML CD34+CD38low cell samples according to their AHR-low and AHR-high status.This Table describes in the first column: official gene symbols; in 2nd column: ranking value of each gene as predictor to discriminate the 2 subclasses during learning machine process, 3rd column describes calculated fold change between AHR-High subclass and AHR-Low subclasses, and last column, describe the description of the corresponding genes.(XLSX)  Click here for additional data file
Genes (341): ABRAXAS2 ACTB ADGRA2 AHI1 AHNAK2 AKAP8 ANKRD36 ANXA7 AP3D1 APOA2 AQP5 ARAP2 ARGLU1 ARHGEF4 ARMCX3 ARPC2 ATP8B1 ATXN2 BCL9 BEX1 BMI1 BMP7 BTAF1 BTBD1 BTN2A2 C2CD3 C2CD5 C6orf62 CACNB4 CAMLG CARD8 CCNL1 CD46 CD47 CDC20 CDHR2 CDKN2B CEACAM3 CELF1 CEP170 CEPT1 CFAP20 CGGBP1 CHD1 CHD9 CHERP CLEC10A CLIC1 CLINT1 CLK4 COPB1 CORO1C CPNE1 CPSF6 CREB3L2 CREBBP CROCC CRY1 CSRNP3 CTBP2 CTSO CUX1 CX3CL1 CYC1 DAP3 DBT DDHD2 DDX17 DDX42 DDX47 DDX6 DENND5A DHX15 DHX16 DIABLO DICER1 DMTF1 DMXL1 DUT E2F3 EEF1D EGFR EIF1B EIF3M EIF5A2 EIF5B ELF2 ENTPD4 EPHB2 EPHX1 EPM2AIP1 EPS15 ERAP1 ERG FANCG FBXO11 FBXO38 FBXO9 FEZ2 FHL2 FNTA FUBP1 FXR1 G3BP2 GAS2 GFER GLRX2 GLUL GMFB GMPR GMPS GNA12 GOLGA8A GOLGA8H GOSR2 GPATCH2L GRN GSAP HARS1 HERC5 HGSNAT HIF1A HIPK1 HK1 HMBOX1 HNRNPH1 HOXD1 HSPB8 IDS IFT88 INTS8 IQCB1 ISCA1 ITSN2 JARID2 JUN JUND KAT6A KCNAB2 KHDC4 KLHDC10 KPLCE KRAS LAPTM4A LIPE LRRC8D LRRFIP1 LUC7L2 LUC7L3 MAGI1 MAP3K5 MAPK1IP1L MAPRE1 MARCHF6 MAT2A MATR3 MED27 MEGF9 MKNK2 MMUT MNT MORF4L1 MORF4L2 MPPE1 MSLN MTAP MTCH1 MTHFD1 MYCBP2 MYH10 MZB1 N4BP2L2 NAA16 NAP1L4 NDEL1 NEMF NEUROG2 NFAT5 NKTR NKX2-8 NSMAF NSUN5 NUP107 NUP54 OFD1 OGA OGT OPA1 PABPN1 PANK3 PAQR6 PDCD6 PDE4C PELI1 PELI2 PER2 PF4 PGAP2 PGF PHB2 PHF1 PHF11 PHF20 PHIP PIGG PITX1 PLA2G7 PLAGL1 PLD2 PLOD3 PLSCR3 PNISR POGZ PPARD PPIAL4A PPME1 PPWD1 PRKACB PRKCSH PRPF40A PRRC2C PSMB4 PSMD3 PTPRC PUM1 QKI RAB11FIP1 RAB11FIP5 RAB8B RABGAP1 RABGAP1L RABGGTB RANBP9 RAPGEF2 RARB RASA1 RBM22 RBM25 RBM39 RBM4 RBPJ REV1 RGS4 RHOT1 RIOK3 RITA1 RNASE6 RNF19B RO60 RPL23 RPL6 RPS6 RSRC2 RSRP1 SAT1 SCAF11 SCARA3 SEC31A SECISBP2L SF3B1 SF3B5 SFPQ SH3BGRL3 SHLD2 SLC12A2 SLC12A7 SLC25A36 SLC35D2 SLC35E1 SLC38A2 SLC5A3 SLC9A6 SLIT1 SLTM SMURF2 SNRPA1 SNRPD3 SP100 SPTBN1 SPTBN5 SQSTM1 SREK1 SRSF11 SRSF5 SRSF7 SSPN STARD13 STK24 STS SUCO SUOX TAF2 TCF4 TENT4A TES TFEB THUMPD1 TJP2 TKTL1 TLN2 TMEM41B TMEM94 TNFRSF21 TNPO1 TOP1 TPR TRIM37 TUBGCP3 TYMS UBA3 UBE2C UBP1 UBXN4 UFM1 URI1 USP14 VAMP4 VPS35L VPS37C WDR11 WIPI2 WSB1 XPO1 YBX3 YME1L1 YPEL5 YTHDC1 YTHDF3 ZBTB20 ZBTB35 ZCCHC8 ZFAND6 ZMYM2 ZMYM3 ZNF32 ZNF442 ZNF552 ZNF587 ZNF638 ZNF721 ZNHIT3
